Paper: PMC9632165
Source: Rummagene, which extracts columns of genes from supplementary tables. Genes are given as human symbols even where the study used another organism, and not in the table's order.

Column: fimmu-13-1016914.nxml--Antigen
Caption: 100ng/mL of lipopolysaccharide (LPS; In vivoGen) for 5h and stained with antibodies (shown in **Table 2**)  Antibodies used for Mass CytometryCD19CD11bCD64IL-6CD14CD86CCR2CD3CD11cCD80HLA-DRCCR3CD56CD16TREM1CD66TNFαTLR4CD163CD32
Genes (12): CD163 CCR2 CCR3 CD19 CD86 NCAM1 TREM1 CD14 FCGR1A IL6 CD80 TLR4
